Paper: PMC11550977
Source: Rummagene, which extracts columns of genes from supplementary tables. Genes are given as human symbols even where the study used another organism, and not in the table's order.

Column: Table1.xlsx-Table_S6-Unnamed_2
Genes (10): ARRDC1, CDKN1A, CHD8, EIF4EBP1, MAX, NFE2L2, SPRED1, STK4, TGFBR1, TP53

Column: Table1.xlsx-Table_S6-Unnamed_3
Genes (10): AKT1, CDKN1B, CNTN6, KEAP1, LEF1, MDM2, MGA, SPRED2, STK3, TGFBR2

Column: Table1.xlsx-Table_S6-Unnamed_4
Genes (10): ACVR2A, AKT2, CDKN2A, CREBBP, CUL3, LGR4, MDM4, MLX, SAV1, SPRED3

Column: Table1.xlsx-Table_S6-Unnamed_5
Genes (9): ACVR1B, AKT3, ATM, CDKN2B, DAB2IP, EP300, LATS1, LGR5, MLXIP

Column: Table1.xlsx-Table_S6-Unnamed_6
Genes (9): AKT1S1, CDKN2C, CHEK2, HES1, LATS2, LRP5, MLXIPL, SHOC2, SMAD2

Column: Table1.xlsx-Table_S6-Unnamed_7
Genes (9): CCND1, DEPDC5, HES2, LRP6, MNT, MOB1A, PPP1CA, RPS6KA3, SMAD3

Column: Table1.xlsx-Table_S6-Unnamed_8
Genes (8): CCND2, DEPTOR, HES3, LZTR1, MOB1B, MXD1, SCRIB, SMAD4

Column: Table1.xlsx-Table_S6-Unnamed_9
Genes (7): CCND3, HES4, INPP4B, MXD3, NDP, PIN1, YAP1

Column: Table1.xlsx-Table_S6-Unnamed_10
Genes (7): CCNE1, HES5, KSR1, MAPKAP1, MXD4, PORCN, WWTR1

Column: Table1.xlsx-Table_S6-Unnamed_11
Genes (7): CDK2, HEY1, KSR2, MLST8, MXI1, RSPO1, TEAD1

Column: Table1.xlsx-Table_S6-Unnamed_12
Genes (7): CDK4, HEY2, MTOR, MYC, PEBP1, SFRP1, TEAD2

Column: Table1.xlsx-Table_S6-Unnamed_13
Genes (7): CDK6, ERF, HEYL, MYCL, NPRL2, SFRP2, TEAD3

Column: Table1.xlsx-Table_S6-Unnamed_14
Genes (7): KAT2B, MYCN, NPRL3, PEA15, RB1, SFRP4, TEAD4

Column: Table1.xlsx-Table_S6-Unnamed_15
Genes (6): E2F1, JAK2, KDM5A, PDK1, PTPN14, SFRP5

Column: Table1.xlsx-Table_S6-Unnamed_16
Genes (6): E2F3, IRS2, NF2, NOTCH1, PIK3CA, SOST

Column: Table1.xlsx-Table_S7-Unnamed_1
Genes (25): B2M, C1QA, CCL5, CCND2, CD86, E2F3, F13A1, FGFR1, HLA-B, HLA-DOA, HLA-DQA2, HLA-DRB5, IDO1, IL4, JAG1, LAMP1, NKX2-1, PDGFA, PSME2, S100A9, SFTPC, TGFB1, TNF, TNFAIP6, VEGFA

Column: Table1.xlsx-Table_S7-Unnamed_2
Genes (22): ABCA3, APOE, CCNE1, CIITA, CXCL9, EDN1, FCN1, FOXA2, FYN, HLA-C, HLA-DPA1, HLA-DQB1, HLA-E, IL10, IRF5, JAG2, KYNU, PTK2, S100A8, SFTPD, TAP1, TYMP

Column: Table1.xlsx-Table_S7-Unnamed_3
Genes (22): CCR7, CD163, CD44, CTSS, CXCL10, EZH2, HEY1, HLA-DMA, HLA-DPB1, HLA-DRA, HLA-F, IL13, IL1B, IRF1, MMP9, NAPSA, SCGB3A1, SELENOP, SPP1, TAPBP, VAV2, VCAN

Column: Table1.xlsx-Table_S7-Unnamed_4
Genes (19): C1QB, CD14, CD36, CD40, CXCL11, CXCR4, FGF18, HLA-A, HLA-DMB, HLA-DQA1, HLA-DRB1, IFNA1, IL6, ITGAV, NOTCH1, PDIA3, SFTPB, STC1, VCAN

Column: Table1.xlsx-Table_S12-Table_S12_ROC_values_of_36_intersecting_genes-Figure_4C
Genes (36): ANAPC7, ANXA2, CBX1, CCDC138, CCDC167, DCAF13, DDX39A, DHRS13, EHMT2, EIF3B, ENTREP3, KIF11, KIF20B, LMNB1, LSM4, MCM2, MYBL2, NUDCD1, NUP37, PAFAH1B3, PLK1, PRR11, RACGAP1, RAD51, RAD51AP1, RIPK2, RPIA, SLC25A39, SRM, STX1A, SYNGR2, TMEM101, TRIM28, TRIP13, TUBA1B, YDJC

Column: DataSheet1.pdf-0-Unnamed_0; DataSheet1.pdf-1-Target_gene
Genes (7): CREB1, GAPDH, KIF11, PRR11, RACGAP1, SUZ12, YY1
